Paper: PMC7893095
Source: Rummagene, which extracts columns of genes from supplementary tables. Genes are given as human symbols even where the study used another organism, and not in the table's order.

Column: DataSheet_1.docx-0-Gene_Symbol
Caption: Graphics for mean fluorescence intensity (MFI) as well as statistical analysis are provided in **Figure S1**  Click here for additional data file
Genes (5): IL10, TNF, GAPDH, TGFB1, IL12B
